Paper: PMC5177770
Source: Rummagene, which extracts columns of genes from supplementary tables. Genes are given as human symbols even where the study used another organism, and not in the table's order.

Column: oncsis201672x1.docx-1-Target
Caption: Click here for additional data file
Genes (13): NEIL3 NEIL2 TDG TBP SMUG1 UNG UBC MPG MBD4 OGG1 MUTYH NTHL1 NEIL1
